Paper: PMC9251305 (part 2 of 3)
Source: Rummagene, which extracts columns of genes from supplementary tables. Genes are given as human symbols even where the study used another organism, and not in the table's order.

Column: Table5.XLSX-Sheet1-gene
Caption: Click here for additional data file
Genes (2435): AAGAB AARS1 AARSD1 ABAT ABCA10 ABCA3 ABCA5 ABCA6 ABCA8 ABCA9 ABCC1 ABCC11 ABCC12 ABCC3 ABCC4 ABCC6 ABCD4 ABHD12B ABHD15 ABHD17C ABHD4 ABI3 ABR ACACA ACAN ACAP1 ACBD4 ACE ACIN1 ACLY ACOD1 ACOT1 ACOT2 ACOT4 ACOX1 ACSBG1 ACSF2 ACSF3 ACSM1 ACSM2A ACSM2B ACSM5 ACTG1 ACTN1 ADAD2 ADAM10 ADAM11 ADAM20 ADAM21 ADAMTS17 ADAMTS18 ADAMTS7 ADAMTSL3 ADAT1 ADCK1 ADCY4 ADCY7 ADCY9 ADGRG1 ADGRG3 ADGRG5 ADPGK ADPRHL1 ADSS1 AEN AFG2B AFMID AGBL1 AHNAK2 AHSA1 AHSP AIPL1 AK7 AKAP1 AKAP11 AKAP13 AKAP5 AKAP6 AKT1 AKTIP ALDH1A2 ALDH1A3 ALDH3A1 ALDH3A2 ALDH6A1 ALDOA ALG1 ALG5 ALKBH1 ALKBH5 ALOX12 ALOX12B ALOX15 ALOX15B ALOX5AP ALOXE3 ALPK3 AMFR AMN AMZ2 ANG ANGEL1 ANKDD1A ANKFN1 ANKFY1 ANKRD10 ANKRD11 ANKRD34C ANKRD63 ANKS3 ANP32A ANPEP ANTKMT ANXA2 AOC2 AP1G1 AP2B1 AP3B2 AP4E1 AP4S1 APBA2 APEX1 APH1B APOBR APOH APRT AQP8 AQP9 AQR AREL1 ARHGAP11A ARHGAP17 ARHGAP23 ARHGAP27 ARHGAP44 ARHGAP5 ARHGDIA ARHGEF15 ARHGEF40 ARHGEF7 ARID3B ARID4A ARL5C ARMC5 ARMC7 ARMH4 ARNT2 ARPIN-AP3S2 ARRB2 ARRDC4 ARSG ASB16 ASB2 ASGR2 ASIC2 ASPG ASPSCR1 ATAD5 ATF7IP2 ATG14 ATG2B ATL1 ATMIN ATOSA ATP10A ATP11A ATP12A ATP2A1 ATP2A3 ATP2C2 ATP4B ATP5MC1 ATP6V0A1 ATP6V1D ATP7B ATP8A2 ATP8B4 ATPAF2 ATXN1L ATXN2L ATXN3 AURKB AVEN AXIN1 AXIN2 B2M B3GLCT B4GALNT2 B9D1 BACC1 BAG5 BAHCC1 BAHD1 BAIAP2 BAIAP3 BANP BBOF1 BBS2 BBS4 BCAR1 BCAS3 BCKDK BCL11B BCL2A1 BCL2L10 BCL2L2 BCL6B BCO1 BDKRB1 BDKRB2 BEAN1 BEGAIN BHLHA9 BICDL2 BIRC5 BLOC1S6 BLTP2 BMERB1 BMF BMP4 BNC1 BNIP2 BORA BPTF BRCA1 BRCA2 BRD7 BRF1 BRICD5 BRIP1 BTBD17 BTBD6 BTBD7 BUB1B C14orf132 C14orf180 C14orf39 C15orf40 C15orf61 C16orf46 C16orf78 C16orf89 C16orf90 C16orf95 C16orf96 C17orf58 C17orf78 C1QBP C1QTNF1 C1QTNF9 C1QTNF9B C2CD4B CA10 CA12 CA5A CA7 CAB39L CACNA1G CACNA1H CACNB1 CACNG1 CACNG4 CALB2 CALCOCO2 CALM1 CAMKK1 CAMTA2 CANT1 CAPN15 CAPN3 CAPNS2 CARD14 CARHSP1 CARMIL3 CARS2 CASKIN1 CASKIN2 CATSPER2 CATSPERB CBFA2T3 CBLN3 CBX2 CBX4 CCDC102A CCDC122 CCDC137 CCDC144A CCDC154 CCDC169 CCDC175 CCDC177 CCDC198 CCDC32 CCDC33 CCDC40 CCDC42 CCDC47 CCDC57 CCDC78 CCDC85C CCDC88C CCDC9B CCL1 CCL13 CCL15 CCL18 CCL2 CCL22 CCL23 CCL3 CCL3L3 CCL4 CCL4L2 CCL5 CCL8 CCNA1 CCNB1IP1 CCNDBP1 CCNF CCP110 CCPG1 CCT6B CD19 CD276 CD300A CD300LF CD7 CD79B CDADC1 CDAN1 CDC16 CDC42BPB CDC50B CDC6 CDCA4 CDH1 CDH11 CDH13 CDH15 CDH16 CDH24 CDH3 CDH5 CDIN1 CDIP1 CDIPT CDK10 CDK5RAP3 CDK8 CDKL1 CDKN3 CDR2 CDR2L CDRT15 CDRT4 CDT1 CDX2 CEMIP CENPN CENPT CENPV CEP112 CEP128 CEP131 CEP152 CEP170B CEP20 CERS3 CES1 CES5A CETP CFAP161 CFAP20 CFAP263 CFAP52 CGNL1 CGRRF1 CHAC1 CHAD CHD2 CHD3 CHD8 CHD9 CHGA CHMP1A CHMP4A CHMP6 CHP2 CHRFAM7A CHRM5 CHRNA3 CHRNA5 CHRNA7 CHRNB1 CHRNB4 CHRNE CHST5 CHSY1 CHTF18 CHURC1-FNTB CIAO2A CIAO3 CIAPIN1 CIB1 CIB2 CIBAR2 CIITA CILP CINP CIPC CKAP2 CKB CKMT1A CKMT1B CLBA1 CLCN7 CLDN6 CLDN7 CLEC10A CLEC16A CLEC18A CLEC18B CLEC18C CLEC19A CLEC3A CLK3 CLMB CLMN CLN5 CLPX CLTC CLUH CLYBL CMA1 CMC2 CMIP CMTM3 CMTR2 CNEP1R1 CNGB1 CNIH1 CNMD CNOT1 CNTNAP1 CNTNAP4 CNTROB COASY COCH COG1 COG3 COG4 COG6 COG8 COIL COL1A1 COL4A1 COL4A2 COMMD4 COPRS COPS3 COPZ2 COQ6 COQ7 COQ9 CORO1A CORO2B CORO7 COTL1 COX10 COX4I1 CPAP CPB2 CPD CPEB1 CPNE2 CPNE6 CPNE7 CPPED1 CPSF2 CRABP1 CRAMP1 CREBBP CRIP1 CRIP2 CRISPLD2 CRK CRLF3 CRTC3 CRYBA1 CRYL1 CSF3 CSH1 CSHL1 CSK CSNK1A1L CSPG4 CTC1 CTDNEP1 CTDSPL2 CTNS CTRB2 CTSG CTSH CTU2 CUEDC1 CUL4A CXCL16 CYBA CYBC1 CYFIP1 CYGB CYLD CYP19A1 CYP1A2 CYP46A1 CYTH1 DAAM1 DACT1 DAD1 DAOA DAPK2 DBF4B DBNDD1 DCAF11 DCAF4 DCAF5 DCAKD DCLK1 DCXR DDHD1 DDX24 DDX28 DDX42 DDX52 DECR2 DEF8 DEGS2 DENND4A DERL2 DGKE DGKH DGLUCY DHODH DHRS1 DHRS11 DHRS12 DHRS13 DHRS2 DHRS4 DHRS4L2 DHRS7 DHRS7C DHX33 DHX38 DHX40 DHX58 DHX8 DICER1 DIS3 DIS3L DISP2 DLEU7 DLGAP5 DLK1 DLL4 DLST DLX3 DMAC2L DMXL2 DNAAF1 DNAAF19 DNAAF8 DNAH17 DNAH2 DNAH3 DNAH9 DNAI2 DNAJA3 DNAJA4 DNAJC15 DNAJC17 DNAJC3 DNAJC7 DNASE1 DOC2B DOCK9 DOK4 DPEP2 DPEP3 DPF3 DPH1 DPH6 DPP8 DRC3 DRC4 DRC7 DRG2 DTD2 DUOX1 DUOX2 DUOXA2 DUS1L DYNC1H1 DYNC1LI2 DYNLRB2 DZIP1 E4F1 EARS2 EBPL EDC3 EDDM3A EDDM3B EDNRB EEF1AKMT1 EEF2K EEF2KMT EFCAB11 EFCAB13 EFCAB3 EFCAB5 EFNB2 EFS EFTUD2 EGLN3 EHD4 EIF2AK4 EIF2B2 EIF2S1 EIF3C EIF3J EIF4A1 EIF4A3 EIF5A ELL3 ELMO3 ELOB ELP5 EMC7 EMC8 EME1 EME2 EML1 EML5 EMP2 ENGASE ENO3 ENOX1 ENPP7 ENTPD5 ENTREP2 EPN2 EPN3 EPSTI1 EPX ERAL1 ERCC5 ERI2 ERICH6B ERN1 ERN2 ERO1A ESD ESR2 ESRRB ETFA ETV4 EVL EVPL EVPLL EXD1 EXD2 EXOC3L1 EXOC3L4 EXOC7 EXOSC8 F10 F7 FA2H FAAP100 FADS6 FAH FAM117A FAM161B FAM174B FAM181A FAM20A FAM216B FAM222B FAM227B FAM234A FAM81A FAN1 FANCA FANCI FARP1 FASN FBLN5 FBN1 FBRS FBXL16 FBXL19 FBXL20 FBXO31 FBXO33 FBXO34 FBXO39 FBXO47 FBXW10 FBXW10B FCF1 FCSK FDXR FEM1B FERMT2 FES FGF14 FGF9 FITM1 FLCN FLII FLRT2 FLT1 FLT3 FLVCR2 FLYWCH1 FMN1 FMNL1 FN3K FN3KRP FNDC8 FOS FOXA1 FOXB1 FOXC2 FOXK2 FOXN1 FOXN3 FOXO1 FREM2 FRY FSCB FSCN2 FSD2 FSIP1 FTO FTSJ3 FURIN FUS FUT8 G2E3 G6PC3 GAA GABARAPL2 GABRA5 GABRB3 GABRG3 GALC GALK1 GALNS GALNT16 GAN GANC GARIN2 GAS2L2 GAS6 GAS7 GAST GATM GCGR GCH1 GCOM1 GDPD1 GDPD3 GDPGP1 GEMIN2 GEMIN4 GFAP GFER GGA2 GGA3 GGACT GGNBP2 GGT6 GH1 GH2 GHDC GID4 GINS2 GIP GIT1 GJA3 GJB2 GJD2 GJD3 GLCE GLDN GLG1 GLIS2 GLOD4 GLP2R GLTPD2 GLYR1 GMPR2 GNA13 GNAO1 GNB5 GNG2 GNPNAT1 GOLGA5 GOLGA6A GOLGA6B GOLGA6C GOLGA6D GOLGA6L10 GOLGA6L2 GOLGA6L22 GOLGA6L4 GOLGA6L9 GOLGA8A GOLGA8B GOLGA8H GOLGA8J GOLGA8K GOLGA8M GOLGA8N GOLGA8O GOLGA8R GOLGA8T GOLM2 GOSR2 GP1BA GP2 GPATCH2L GPC5 GPC6 GPHN GPR132 GPR135 GPR137C GPR139 GPR142 GPR176 GPR179 GPR180 GPR183 GPR65 GPRC5C GPS1 GPS2 GRAMD2A GRB2 GRB7 GREM1 GRIN2A GRIN2C GRK1 GRN GRTP1 GSDMA GSDMB GSE1 GSG1L GSG1L2 GSKIP GSPT1 GSTZ1 GSX1 GTF2A1 GTF2A2 GTF3A GUCY2D GZMB HACD3 HAGH HAGHL HAP1 HAPLN3 HAPSTR1 HAUS4 HBA2 HBZ HCFC1R1 HCN4 HDAC5 HEATR3 HEATR4 HEATR5A HEATR6 HEATR9 HECTD1 HELZ HERC1 HERC2 HES7 HEXA HEXD HGS HHIPL1 HID1 HIGD1B HLF HMGB1 HNF1B HNRNPA1L2 HNRNPC HOMER2 HOMEZ HOXB1 HOXB13 HOXB4 HOXB7 HP HPR HROB HS3ST3B1 HS3ST4 HS6ST3 HSBP1 HSD17B1 HSD17B2 HSD3B7 HSDL1 HSF5 HSP90AA1 HSPA2 HSPH1 HTR2A HYDIN ICAM2 ICE2 IDH2 IDH3A IFI27 IFI27L1 IFI35 IFT140 IFT38 IFT43 IFT88 IGDCC3 IGDCC4 IGF1R IGFALS IGFBP4 IKZF3 IL16 IL17C IL21R IL25 IL27 IL32 IL34 IL40 IL4R IMP3 INCA1 INF2 ING1 INO80 INSM2 INSYN1 INTS14 INTS2 IPO4 IPO5 IQCH IQGAP1 IREB2 IRF8 IRS2 IRX3 IRX5 IRX6 ISG20 ISL2 ISLR ISM2 IST1 ITFG1 ITGA11 ITGA2B ITGA3 ITGAD ITGAE ITGAL ITGAM ITGAX ITGB3 ITGB4 ITGBL1 ITM2B ITPK1 ITPKA IVD JAG2 JDP2 JMJD6 JPH3 JPT1 JUP KARS1 KAT2A KAT7 KAT8 KATNAL1 KATNB1 KATNIP KBTBD13 KBTBD6 KCNAB3 KCNG4 KCNH4 KCNH5 KCNH6 KCNJ16 KCNJ18 KCNJ2 KCNK10 KCNK13 KCTD19 KCTD5 KDM6B KDM8 KHNYN KIAA0513 KIAA0586 KIAA0753 KIF19 KIF1C KIF22 KIF23 KIF26A KIF2B KIF7 KIFC3 KL KLC1 KLF12 KLHDC1 KLHDC2 KLHDC4 KLHL1 KLHL10 KLHL11 KLHL25 KLHL33 KNL1 KNOP1 KNSTRN KPNA2 KPNA3 KPNB1 KRABD2 KRABD5 KREMEN2 KRT10 KRT12 KRT13 KRT14 KRT15 KRT16 KRT19 KRT222 KRT23 KRT24 KRT25 KRT26 KRT27 KRT28 KRT31 KRT32 KRT33A KRT34 KRT35 KRT36 KRT37 KRT38 KRT40 KRT9 KRTAP1-1 KRTAP1-3 KRTAP1-4 KRTAP1-5 KRTAP16-1 KRTAP17-1 KRTAP2-3 KRTAP29-1 KRTAP3-2 KRTAP3-3 KRTAP4-1 KRTAP4-11 KRTAP4-12 KRTAP4-2 KRTAP4-5 KRTAP4-6 KRTAP4-7 KRTAP4-8 KRTAP4-9 KRTAP9-1 KRTAP9-2 KRTAP9-3 KRTAP9-4 KRTAP9-6 KRTAP9-7 KRTAP9-8 KSR1 KTN1 L2HGDH LACC1 LACTB LAMP1 LARP6 LASP1 LAT LATS2 LCMT1 LCP1 LDAF1 LDHAL6B LDHD LEO1 LGALS3 LGALS3BP LGALS9 LGALS9B LGALS9C LGMN LIAT1 LIMD2 LIN52 LINGO1 LINS1 LIPC LITAF LLGL1 LLGL2 LMAN1L LMF1 LMO7 LMTK1 LOC728392 LOXL1 LPCAT2 LPCAT4 LPO LRCH1 LRFN5 LRRC28 LRRC37A LRRC37A2 LRRC37A3 LRRC37B LRRC3C LRRC46 LRRC74A LRRC75A LRRK1 LRTM3 LTB4R LTBP2 LTK LUC7L LUC7L3 LYRM1 LYSET LYSMD4 LYZL6 MAB21L1 MAN2A2 MAN2C1 MAP1LC3B MAP2K1 MAP2K3 MAP2K4 MAP2K5 MAP2K6 MAP3K14 MAP3K3 MAP3K9 MAP4K5 MAPK1IP1L MAPK8IP3 MAPKBP1 MAPT MARCHF10 MARF1 MARK3 MARVELD3 MATCAP1 MAZ MBIP MBTD1 MBTPS1 MCF2L MCRIP1 MCTP2 MDGA2 MEAK7 MED1 MED13 MED24 MED4 MED6 MED9 MEDAG MEF2A MEFV MEGF11 MEIOB MEIS2 MESD MESP1 MESP2 METRN METRNL METTL17 METTL21C METTL22 METTL2A METTL3 METTL9 MFGE8 MFSD11 MFSD6L MGA MGAT5B MGRN1 MIA2 MICU2 MIDEAS MIEF2 MINAR1 MINDY2 MINK1 MIPEP MIPOL1 MIS12 MKS1 MLH3 MLKL MLLT6 MLNR MLST8 MLX MLYCD MMD MMP14 MMP15 MMP2 MMP25 MOAP1 MON1B MORF4L1 MPDU1 MPHOSPH6 MPHOSPH8 MPI MPP2 MPRIP MRC2 MRM3 MRPL10 MRPL27 MRPL28 MRPL45 MRPL52 MRPL57 MRPL58 MRPS23 MRPS7 MSI2 MSLN MSRB1 MT1A MT1B MT1G MT1H MT1M MT3 MT4 MTA1 MTFMT MTHFD1 MTHFSD MTMR10 MTMR4 MTMR6 MTNAP1 MTRF1 MTSS2 MTUS2 MVD MXRA7 MYADML2 MYBBP1A MYCBP2 MYCBPAP MYEF2 MYH1 MYH10 MYH11 MYH13 MYH2 MYH3 MYH4 MYH6 MYH7 MYH8 MYL11 MYL4 MYLK3 MYO15A MYO15B MYO16 MYO18A MYO19 MYO1C MYO1D MYO1E MYO5A MYO5C MYO9A MYOCD MYZAP MZT1 N4BP2L2 NAA16 NAA30 NAA38 NAA60 NAE1 NAGLU NAGPA NAGS NALCN NALF1 NARF NATD1 NBEA NBR1 NCBP3 NCOR1 NDE1 NDN NDRG2 NDRG4 NDUFAB1 NDUFAF8 NDUFB1 NDUFB10 NECAB2 NEDD4 NEK3 NEK5 NEK8 NEK9 NEMF NEO1 NEURL4 NF1 NFAT5 NFATC2IP NFATC3 NFATC4 NFE2L1 NFKBIA NGB NGDN NGFR NGRN NHLRC3 NID2 NIN NIPA1 NIPA2 NKD1 NKIRAS2 NKX2-8 NLE1 NLGN2 NLRC3 NLRC5 NLRP1 NMB NME3 NME4 NMRAL1 NMT1 NOB1 NOL11 NOMO1 NOMO2 NOMO3 NOP10 NOP9 NOS2 NOTUM NOX5 NOXRED1 NPAP1 NPAS3 NPEPPS NPIPA1 NPIPA5 NPIPB11 NPIPB15 NPIPB4 NPIPB5 NPIPB6 NPIPB8 NPIPB9 NPLOC4 NPRL3 NPTN NPTX1 NPW NQO1 NR1D1 NR2E3 NRDE2 NRG4 NRL NRXN3 NSF NSMCE1 NSRP1 NT5C NT5C3B NT5M NTAN1 NTN1 NTRK3 NUBP1 NUBP2 NUBPL NUDT14 NUDT15 NUDT7 NUFIP1 NUMB NUP58 NUP85 NUP88 NUP93 NUTM1 NXN NYNRIN OBI1 OCA2 ODF4 OGFOD3 OLFM4 ONECUT1 OR10G2 OR10G3 OR11G2 OR11H12 OR11H2 OR1A1 OR1A2 OR1D2 OR1D5 OR1E1 OR1E2 OR1F1 OR2C1 OR3A1 OR3A2 OR3A3 OR4D1 OR4E2 OR4K1 OR4K13 OR4K14 OR4K15 OR4K17 OR4L1 OR4M2 OR4N4 OR4N5 OR4Q3 OR5AU1 OR6S1 ORAI3 OSBPL7 OSGEP OSGIN1 OTOA OTOP2 OTOP3 OTUB2 OTUD7A OXA1L P2RX1 P2RX5 P3H4 P4HB PABPC3 PABPN1L PAGR1 PAK6 PAM16 PAN3 PAPLN PAQR4 PAQR5 PARP2 PARP4 PARP6 PATL2 PAX9 PCCA PCDH20 PCDH8 PCDH9 PCGF2 PCID2 PCK2 PCNX1 PCNX4 PCSK6 PCTP PCYT2 PDE6G PDE8A PDIA2 PDIA3 PDILT PDK2 PDPK1 PDPR PDS5B PDXDC1 PDZD9 PECAM1 PELI2 PELP1 PEMT PER1 PEX11A PEX12 PFAS PFN1 PGF PGPEP1L PGS1 PHAF1 PHB1 PHF11 PHF12 PHF23 PHGR1 PHKG2 PHLPP2 PIAS1 PIBF1 PIEZO1 PIF1 PIGB PIGH PIGL PIGS PIK3R5 PIK3R6 PIMREG PIP4K2B PIPOX PITPNA PITPNC1 PITPNM3 PKD1 PKD1L2 PKD1L3 PKM PKMYT1 PLA2G4B PLA2G4D PLA2G4E PLA2G4F PLCB2 PLCD3 PLCG2 PLD2 PLD4 PLEKHD1 PLEKHH1 PLEKHH3 PLEKHM1 PLEKHO2 PLIN1 PLK1 PLSCR3 PLXDC1 PMFBP1 PML PMM2 PMP22 PNN PNP PNPO POGLUT2 POLDIP2 POLE2 POLG POLR1D POLR2A POLR2C POLR2M POLR3E POLR3K POMP POMT2 POSTN POTEB2 POTEG POTEM PPCDC PPIP5K1 PPL PPP1R13B PPP1R27 PPP1R36 PPP2R3C PPP2R5E PPP4R3A PPP4R4 PPY PRAC2 PRC1 PRCD PRDM7 PRIMA1 PRKAR1A PRKCA PRKCB PRKCH PRKD1 PRM2 PRM3 PRMT2IP PRMT5 PRMT7 PRORP PROSER1 PROX2 PROZ PRPF39 PRPSAP1 PRPSAP2 PRR11 PRR14 PRRT2 PRSS21 PRSS22 PRSS36 PRSS41 PRSS53 PRSS54 PRTG PSEN1 PSMA3 PSMA4 PSMA6 PSMB3 PSMB5 PSMB6 PSMC1 PSMC3IP PSMC5 PSMC6 PSMD12 PSMD3 PSME2 PSME3IP1 PSPC1 PSTPIP1 PTGES3L-AARSD1 PTGR2 PTPN21 PTPN9 PTX4 PYCR1 PYGL PYGO1 PYY QPRT QRICH2 QTGAL RAB11FIP3 RAB11FIP4 RAB15 RAB20 RAB26 RAB2B RAB37 RAB40B RAB40C RAB5C RAB8B RABEP1 RABEP2 RABGGTA RAD51 RAD51B RAD51D RAI1 RALGAPA1 RAP1GAP2 RAP2A RAPGEFL1 RARA RASA3 RASGRF1 RASGRP1 RASL11A RASL12 RB1 RBBP6 RBFOX1 RBFOX3 RBL2 RBM23 RBM25 RBM26 RBPMS2 RCBTB1 RCBTB2 RCCD1 RCN2 RCOR1 RCVRN RDH11 RDM1 REC114 REC8 RECQL5 RETREG3 RFLNB RFNG RFWD3 RFX7 RGCC RGMA RGS11 RGS6 RGS9 RHBDF1 RHBDF2 RHOJ RHOT1 RHOT2 RHOV RIN3 RIPK3 RMDN3 RMI2 RNASE10 RNASE13 RNASE3 RNASE6 RNASE7 RNASE9 RNASEH2B RND2 RNF111 RNF112 RNF113B RNF157 RNF166 RNF167 RNF17 RNF212B RNF213 RNF31 RNF40 RNF43 RNFT1 ROGDI RORA RPA1 RPAIN RPAP1 RPGRIP1 RPGRIP1L RPH3AL RPL13 RPL21 RPL23A RPL27 RPL3L RPL4 RPRML RPS2 RPS27L RPS6KB1 RPS6KL1 RPTOR RRN3 RSAD1 RSL1D1 RSPRY1 RTL1 RTN1 RTN4RL1 RTRAF RUBCNL RUNDC1 RUNDC3A RUSF1 RXFP2 RYR3 SACK1G SACS SALL1 SALL2 SAMD4A SAP18 SAP30BP SARM1 SAV1 SCAMP2 SCAMP5 SCAPER SCARF1 SCEL SCFD1 SCG5 SCIMP SCN4A SCNN1B SCNN1G SCO1 SCPEP1 SCRN2 SDK2 SDR39U1 SEBOX SEC11A SEC14L1 SEC14L5 SEC23A SECISBP2L SECTM1 SELENOS SEMA4B SEMA6D SEMA7A SENP8 SEPTIN1 SEPTIN12 SEPTIN4 SEPTIN9 SERF2 SERINC4 SERP2 SERPINA10 SERPINA11 SERPINA12 SERPINA2 SERPINA3 SERPINA4 SERPINA5 SERPINA6 SERPINA9 SERPINF1 SERPINF2 SETD1A SETD3 SETD6 SETDB2 SEZ6 SEZ6L2 SF3B3 SGCA SGCG SGSH SGSM2 SH2B1 SH2D7 SHBG SHC4 SHCBP1 SHF SHISA6 SHISA9 SHMT1 SHPK SIN3A SIPA1L1 SIRT7 SIVA1 SIX4 SIX6 SKA3 SKAP1 SKIC8 SKOR1 SLC10A1 SLC10A2 SLC12A1 SLC12A3 SLC12A6 SLC13A2 SLC13A5 SLC15A1 SLC16A13 SLC16A3 SLC16A5 SLC16A6 SLC22A17 SLC22A31 SLC24A1 SLC24A4 SLC24A5 SLC25A19 SLC25A21 SLC25A29 SLC25A39 SLC25A47 SLC26A11 SLC27A2 SLC28A1 SLC28A2 SLC2A4 SLC30A4 SLC35B1 SLC35F4 SLC35G3 SLC35G6 SLC38A10 SLC38A12 SLC38A6 SLC38A7 SLC38A8 SLC39A11 SLC39A2 SLC39A9 SLC43A2 SLC46A1 SLC47A1 SLC47A2 SLC4A1 SLC51B SLC52A1 SLC5A10 SLC5A11 SLC6A2 SLC6A4 SLC7A1 SLC7A5 SLC7A6OS SLC7A7 SLC7A8 SLC8A3 SLC9D1 SLCO3A1 SLFN11 SLFN12 SLFN12L SLFN13 SLFN14 SLIRP SLITRK6 SLTM SLX4 SMAD3 SMAD6 SMAD9 SMARCD2 SMARCE1 SMCR8 SMG1 SMG6 SMG8 SMIM2 SMIM22 SMOC1 SMPD3 SMTNL2 SMYD4 SNAI3 SNAP23 SNAPC1 SNF8 SNW1 SNX1 SNX11 SNX20 SNX29 SNX6 SOCS1 SOHLH2 SORD SOS2 SOX21 SOX8 SOX9 SP2 SPACA3 SPAG7 SPAG9 SPART SPATA13 SPATA20 SPATA22 SPATA2L SPATA33 SPATA7 SPECC1 SPG11 SPG21 SPG7 SPHK1 SPINT1 SPIRE2 SPMIP8 SPN SPNS1 SPNS2 SPNS3 SPPL2C SPRED1 SPRY2 SPRYD7 SPSB3 SPTB SPTBN5 SPTLC2 SQOR SRCAP SRCIN1 SREBF1 SRL SRP14 SRP54 SRP68 SRRM2 SRSF2 SRSF5 SSH2 SSTR1 SSTR2 SSTR5 ST6GALNAC1 ST6GALNAC2 ST8SIA2 STAC2 STARD13 STARD9 STAT3 STAT5A STK24 STOML3 STON2 STRA6 STRADA STRN3 STUB1 STX1B STX4 STX8 STXBP4 STXBP6 STYX SUCLA2 SUGT1 SULT1A1 SULT1A2 SUPT16H SUPT20H SUPT6H SUSD6 SV2B SYCE1L SYNDIG1L SYNE2 SYNE3 SYNM SYNRG SYT16 TADA2A TAF1C TANC2 TANGO6 TAOK1 TARS3 TAT TAX1BP3 TBC1D16 TBC1D21 TBC1D26 TBC1D28 TBC1D2B TBC1D3B TBC1D3C TBC1D3H TBC1D4 TBCD TBKBP1 TBL3 TBPL2 TBX2 TBX21 TBX4 TC2N TCF12 TCL1A TCL1B TDRD3 TDRD9 TECPR2 TEDC1 TEDC2 TEFM TEKT1 TEKT3 TEKT5 TELO2 TENT4B TEP1 TEPSIN TERB1 TEX14 TEX2 TEX26 TEX29 TEX9 TFAP4 TFDP1 TGDS TGFB1I1 TGFB3 TGM1 TGM5 TGM7 THAP10 THBS1 THOC6 THSD1 THSD4 THTPA TICRR TIMP2 TIPIN TJP1 TK1 TK2 TLCD1 TLCD2 TLE3 TLK2 TLN2 TM2D3 TM4SF5 TM9SF2 TMC3 TMC6 TMC7 TMC8 TMCO5A TMED10 TMED3 TMEM106A TMEM107 TMEM11 TMEM114 TMEM132E TMEM170A TMEM179 TMEM231 TMEM235 TMEM253 TMEM255B TMEM260 TMEM266 TMEM63C TMEM87A TMEM92 TMEM94 TMOD2 TMOD3 TMTC4 TMUB2 TMX1 TNFAIP2 TNFRSF12A TNFRSF13B TNFRSF17 TNFRSF19 TNFSF11 TNFSF12 TNFSF13 TNK1 TNRC6A TOGARAM1 TOM1L2 TOMM20L TOP2A TOP3A TOX3 TOX4 TP53 TP53BP1 TP53I13 TP53TG3D TPM1 TPP2 TPSAB1 TPSB2 TPSD1 TPSG1 TPTE2 TRAF3 TRAP1 TRAPPC2L TRAPPC6B TRARG1 TRIM16 TRIM25 TRIM37 TRIM65 TRIM69 TRIM72 TRIM9 TRIP11 TRIP4 TRMT5 TRMT61A TRPC4 TRPM1 TRPM7 TRPV1 TRPV2 TRPV3 TSC2 TSC22D1 TSEN54 TSHR TSPAN10 TSPAN3 TTBK2 TTC19 TTC23 TTC5 TTC6 TTC7B TTC8 TTC9 TTLL5 TTLL6 TTYH2 TUBA3C TUBB3 TUBD1 TUBG1 TUBG2 TUBGCP3 TUFM TVP23A TVP23B TVP23C TXNDC16 TXNDC17 TXNL4B TYRO3 UACA UBAC2 UBALD1 UBALD2 UBE2I UBE2O UBE2Q2 UBE2Z UBL7 UBN1 UBR1 UBTF UCHL3 UFM1 UGGT2 ULK2 ULK3 UMOD UNC13C UNC45A UNC45B UNC79 UNK UNKL UPF3A UQCRC2 URAD USB1 USP10 USP12 USP22 USP31 USP32 USP36 USP43 USP6 USP7 USP8 USPL1 UTP14C UTP18 UTP6 VAC14 VAMP2 VASH1 VASN VAT1 VAT1L VCF1 VIPAS39 VKORC1 VMA12 VMO1 VMP1 VPS13C VPS18 VPS33B VPS35 VPS35L VPS36 VPS39 VPS53 VPS9D1 VRK1 VSX2 VTN VWA3A VWA8 WARS1 WASF3 WBP2 WDHD1 WDR24 WDR25 WDR45B WDR59 WDR72 WDR73 WDR76 WDR81 WDR90 WDR93 WFDC1 WFIKKN1 WHAMM WIPF2 WIPI1 WNT9B WRAP53 WSB1 WSCD1 WWOX WWP2 XAF1 XPO4 XPO6 XYLT1 XYLT2 YBX2 YLPM1 YPEL2 YY1 ZACN ZAR1L ZC2HC1C ZC3H13 ZC3H14 ZC3H18 ZC3H7A ZCCHC14 ZDHHC20 ZFHX2 ZFHX3 ZFP1 ZFP36L1 ZFP90 ZFPM1 ZFYVE1 ZFYVE19 ZFYVE21 ZFYVE26 ZG16 ZG16B ZIC5 ZMYM2 ZMYM5 ZMYND15 ZNF106 ZNF174 ZNF19 ZNF200 ZNF205 ZNF213 ZNF219 ZNF23 ZNF267 ZNF276 ZNF280D ZNF286A ZNF319 ZNF410 ZNF423 ZNF469 ZNF48 ZNF500 ZNF592 ZNF594 ZNF597 ZNF598 ZNF609 ZNF624 ZNF646 ZNF668 ZNF710 ZNF750 ZNF768 ZNF770 ZNF774 ZNF778 ZNF821 ZNF830 ZNF839 ZNHIT3 ZNRF1 ZP2 ZSCAN10 ZSCAN2 ZSCAN32 ZWILCH ZZEF1
